Source: Rummagene, which extracts columns of genes from supplementary tables. Genes are given as human symbols even where the study used another organism, and not in the table's order.

Genes (8): CD38 FOXM1 ITGA2 NDUFB4 SMAD1 TNFRSF4 TRAP1 UQCRC2
Column: tcr-13-05-2187.nxml-Table_1-Protein

Genes (5): CD38 FOXM1 ITGA2 SMAD1 UQCRC2
Column: tcr-13-05-2187.nxml-Table_2-Protein

Paper: PMC11170522
